Paper: PMC12386411
Gene lists read by software from the paper's tables and supplementary files (Rummagene). Names were converted to human gene symbols, whatever the organism studied; row order is not kept.

Column: ijms-26-07935.nxml-Table_1-Marker
Genes (6): ERBB2, DCLK1, PROM1, CD24, CXCR1, CD44
